Source: Rummagene, which extracts columns of genes from supplementary tables. Genes are given as human symbols even where the study used another organism, and not in the table's order.

Genes (136): FOXM1, GTF2F1, FOS, TFAP2A, BCL3, GATA1, ELF1, REST, CEBPD, JUND, SP4, NFYB, USF1, MAZ, POU5F1, PBX3, RAD21, WRNIP1, CHD1, ELK1, STAT5A, ATF1, TAF7, NR2C2, NFE2, NFATC1, NANOG, NR2F2, EBF1, ZEB1, HDAC1, RELA, SRF, ETS1, TRIM28, TCF3, BACH1, EP300, POU2F2, TEAD4, FOSL2, ATF3, SPI1, NFIC, ELK4, CCNT2, PAX5, TAF1, ZBTB33, PHF8, MAX, KDM5A, SUZ12, SMARCB1, JUN, ZBTB7A, RCOR1, SIRT6, RBBP5, CTCF, HDAC2, YY1, TCF12, CHD2, BCL11A, FOSL1, EZH2, TFAP2C, HNF4G, CEBPB, IRF4, E2F1, STAT3, FOXA1, IRF3, TBL1XR1, SUPT20H, SIX5, BHLHE40, E2F6, USF2, STAT1, IRF1, MEF2A, BATF, GATA2, RXRA, SP2, FOXA2, ATF2, ZNF263, NFYA, IKZF1, MEF2C, BCLAF1, NRF1, SAP30, POLR2A, MAFF, CTBP2, SMC3, TBP, CBX3, GABPA, RFX5, TAL1, SREBF1, MXI1, SETDB1, HNF4A, MYBL2, CTCFL, SIN3A, BRCA1, MYC, BDP1, MTA3, MAFK, PML, JUNB, POLR3A, SP1, GTF2B, TCF7L2, EGR1, HDAC6, THAP1, E2F4, PRDM1, KDM5B, ZNF274, STAT2, ARID3A, RUNX3, ZNF143, HMGN3
Column: 12864_2017_4422_MOESM2_ESM.xlsx-Sheet1-Transcription_Factor_TF
Caption: peaks from a total of 136 TFs were used in the analyses (Additional file **2**)  Table S2. Transcription factors used in the study. (XLSX 17 kb)

Genes (102): GATA2, SREBF1, JUN, EBF1, YY1, IRF3, TEAD4, BCL3, IKZF1, PML, BACH1, BHLHE40, NFATC1, BCLAF1, EGR1, MAFF, MYC, E2F1, ELK4, ATF1, PBX3, ATF2, CEBPD, USF2, FOSL1, IRF4, NFE2, MXI1, ZBTB33, NFYA, ELK1, GATA1, THAP1, PRDM1, ZNF263, RFX5, JUND, TFAP2C, TCF7L2, ETS1, JUNB, TCF3, SIX5, HNF4A, TAL1, TCF12, FOS, ZBTB7A, STAT1, CTBP2, REST, NR2F2, CTCF, ATF3, RELA, MEF2A, PAX5, STAT2, WRNIP1, ZEB1, SP4, STAT5A, SRF, MTA3, SPI1, MAZ, POU2F2, MYBL2, POU5F1, RXRA, USF1, NR2C2, MEF2C, E2F6, IRF1, ZNF274, CTCFL, MAX, ZNF143, SP2, BATF, NANOG, STAT3, HNF4G, E2F4, BCL11A, NRF1, TFAP2A, FOXA1, GABPA, RUNX3, SP1, RCOR1, NFIC, CEBPB, FOSL2, FOXM1, FOXA2, NFYB, BRCA1, ELF1, MAFK
Column: 12864_2017_4422_MOESM2_ESM.xlsx-Sheet2-ARID3A; 12864_2017_4422_MOESM2_ESM.xlsx-Sheet2-ARID3A_1
Caption: peaks from a total of 136 TFs were used in the analyses (Additional file **2**)  Table S2. Transcription factors used in the study. (XLSX 17 kb)

Paper: PMC5787233
